Paper: PMC8611677
Gene lists read by software from the paper's tables and supplementary files (Rummagene). Names were converted to human gene symbols, whatever the organism studied; row order is not kept.

Column: pyaa072.nxml--Unnamed_1
Caption: these DEGs identified in the 2 comparisons, 28 were shared and were all upregulated (**Table 2**)  Twenty-Eight Genes Were Upregulated in the PNH Comparison in Both Male Subjects and Combined Sex GroupENSEMBL IDENSG00000131471ENSG00000187498ENSG00000134871ENSG00000175084ENSG00000146425ENSG00000116285ENSG00000086570ENSG00000166856ENSG00000135245ENSG00000159399ENSG00000141753ENSG00000172349ENSG00000112769ENSG00000071282ENSG00000113083ENSG00000102802ENSG00000144824ENSG00000138193ENSG00000103710ENSG00000143878ENSG00000197321ENSG00000147133ENSG00000149591ENSG00000198959ENSG00000041982ENSG00000101470ENSG00000118271ENSG00000130844
Genes (28): ACKR5, AOC3, COL4A1, COL4A2, DES, DYNLT1, ERRFI1, FAT2, HILPDA, HK2, IGFBP4, IL16, LAMA4, LMCD1, LOX, MEDAG, PHLDB2, PLCE1, RASL12, RHOB, SVIL, TAF1, TAGLN, TGM2, TNC, TNNC2, TTR, ZNF331

Column: pyaa072_suppl_supplementary_table_s2.xlsx-Overlap_with_modules-Unnamed_0
Caption: synthetase 2, mitochondrial (WARS2); AGBL4 is also a key driver of the darkgreen module (**supplementary Table 2**)  Click here for additional data file
Genes (9): CCDC39, COBLL1, EYA4, NISCH, NMU, PATJ, PRKCH, SFXN2, WARS2

Column: pyaa072_suppl_supplementary_table_s2.xlsx-Overlap_with_modules-Unnamed_1
Caption: synthetase 2, mitochondrial (WARS2); AGBL4 is also a key driver of the darkgreen module (**supplementary Table 2**)  Click here for additional data file
Genes (9): AGBL4, COBLL1, EYA4, NISCH, NMU, PATJ, PRKCH, SFXN2, WARS2

Column: pyaa072_suppl_supplementary_table_s2.xlsx-Overlap_with_BMI_DEGs-Unnamed_0; pyaa072_suppl_supplementary_table_s2.xlsx-Overlap_with_BMI_DEGs-Unnamed_1
Caption: synthetase 2, mitochondrial (WARS2); AGBL4 is also a key driver of the darkgreen module (**supplementary Table 2**)  Click here for additional data file
Genes (7): ADAMTS9, CDK2, FAM13A, GBE1, KLF9, MYL6, PLCE1

Column: pyaa072_suppl_supplementary_table_s1.xlsx-Male_subjects-Unnamed_1; pyaa072_suppl_supplementary_table_s1.xlsx-Male_subjects-Unnamed_2
Caption: we identified DEGs (P < .05) between subjects when stratified by sex and BMI (**supplementary Table 1**)  Click here for additional data file
Genes (327): A2ML1, ACKR5, ACTA1, ACTG2, ACTN1, ADAMTS1, ADAMTS15, ADAMTS4, ADAMTS9, ADCY10, ADGRE5, ADSS1, AEBP1, AKAP12, AKAP8, ALDH1B1, ALPK1, ALPK3, ANGPTL4, AOC3, ARHGEF33, ARID5B, ATL3, ATP1B3, ATP8B1, B3GALNT2, BCL3, BGN, BHLHE22, BICC1, BPIFB1, BTG1, C11orf96, C1QTNF1, CALD1, CASQ2, CBLB, CCDC175, CCN5, CCR1, CD14, CD163L1, CD300A, CD93, CDK2, CDKN1A, CEBPB, CEBPD, CEMIP, CFH, CHMP1B, CHSY1, CNN1, CNN2, COL13A1, COL18A1, COL27A1, COL4A1, COL4A2, COL5A3, COL6A2, COL8A1, COXFA4L2, CP, CPXM1, CPXM2, CREB3L2, CRISPLD1, CRISPLD2, CSNK1A1, CSPG4, CSRNP1, CTBP2, CYP1B1, CYP2J2, DCN, DDIT4, DEPP1, DES, DIPK1C, DSE, DYNLT1, EBF1, ECI2, EEF1A1, EFNA1, EHBP1L1, EHD2, EIF4A3, ELL2, EMILIN2, EMP2, EPB41, ERG, ERRFI1, ESYT2, ETV6, F13A1, FAM13A, FAM167A, FAT2, FBLIM1, FBLN1, FBLN2, FCGR1A, FCGR2A, FLNA, FLNC, FMOD, FN1, FNDC3B, FOSL2, FOXD1, FPR1, FSTL1, FSTL3, GABRA6, GABRE, GADD45A, GADD45B, GAPVD1, GAS1, GBE1, GDPGP1, GGA2, GJA4, GLRX, GOLGA6L9, GPC5, GRM4, GYPC, H2AJ, HAMP, HCRTR2, HES5, HILPDA, HK2, HPSE2, HSPB7, IER3, IFI16, IFITM1, IGFBP2, IGFBP4, IL16, IL1B, IL1R1, IL4R, IL6R, IRF6, ITGA1, ITGA5, ITPKC, ITPRIP, JAG1, JUNB, KCNE4, KCNMB1, KCNN3, KCTD10, KIAA0040, KIRREL1, KLF9, LAMA4, LATS2, LCNL1, LDHA, LDLR, LMCD1, LOX, LOXL2, LPP, LRCH1, LTBP1, LTBP2, MAFF, MAP3K20, MCAM, MEDAG, METRNL, MFSD2A, MOCS1, MPST, MT1A, MT1X, MTHFD1L, MTHFD2, MYH11, MYL6, MYL9, MYLK2, MYOF, NAMPT, NFIL3, NFKBIZ, NGLY1, NHSL1, NIBAN2, NID1, NNMT, NOAZFP, NOTCH1, NXN, OSMR, OTX1, P2RY1, PATJ, PCDHB8, PCOLCE, PDE3A, PDK1, PDLIM1, PGF, PGM2, PHC2, PHLDB2, PLAT, PLCE1, PLIN2, PM20D2, PNRC1, POLB, POU3F2, POU3F4, PPM1D, PPP1R18, PPP1R3B, PRMT2IP, PROM1, PRSS35, PTGIS, PTH1R, PTMA, PTP4A3, PXDC1, PXN, PYGL, RAB11FIP1, RAB20, RASL12, RASSF3, RBMS1, RBPMS, RDH10, RELL1, RHOB, RND3, RNF122, RNF152, RPS14, RPS8, RUNX1, S1PR3, SALL3, SAMD4A, SBNO2, SCGN, SELP, SH3TC1, SIX4, SLC11A1, SLC16A3, SLC1A5, SLC23A2, SLC2A3, SLC39A14, SLITRK2, SLMAP, SMAD7, SMTN, SOCS2, SOX2, SOX21, SPAG4, SPP1, SPRED2, SPRY3, SRGN, SRL, ST6GALNAC2, STAT3, SUSD6, SVIL, SYNPO2, TACC1, TAF1, TAGLN, TBX2, TCAF2, TEAD2, TEAD3, TENT5B, TENT5C, TGFB1I1, TGFBI, TGIF1, TGM2, THBS2, TIMP1, TIPARP, TLL1, TLN1, TLR2, TMEM220, TMOD1, TNC, TNNC2, TNS1, TPM2, TPM4, TRIP10, TSKU, TTR, TUBB6, TWIST1, VANGL1, VCL, WBP1L, WNT2B, YBX3, ZBTB38, ZFHX3, ZIC1, ZIC4, ZNF141, ZNF331, ZNF395

Column: pyaa072_suppl_supplementary_table_s1.xlsx-Female_subjects-Unnamed_19; pyaa072_suppl_supplementary_table_s1.xlsx-Female_subjects-Unnamed_20
Caption: we identified DEGs (P < .05) between subjects when stratified by sex and BMI (**supplementary Table 1**)  Click here for additional data file
Genes (6): CHI3L1, GADD45B, PLIN2, PRADC1, SELE, SUSD3

Column: pyaa072_suppl_supplementary_table_s1.xlsx-Combined_sex_subjects-Unnamed_1; pyaa072_suppl_supplementary_table_s1.xlsx-Combined_sex_subjects-Unnamed_2
Caption: we identified DEGs (P < .05) between subjects when stratified by sex and BMI (**supplementary Table 1**)  Click here for additional data file
Genes (31): ACKR5, AOC3, COL4A1, COL4A2, DES, DYNLT1, EGR1, ERRFI1, FAT2, GCM2, HILPDA, HK2, IGFBP4, IL16, LAMA4, LASP1, LMCD1, LOX, MEDAG, PHLDB2, PLCE1, RASL12, RHOB, SVIL, TAF1, TAGLN, TGM2, TNC, TNNC2, TTR, ZNF331
